Source: Rummagene, which extracts columns of genes from supplementary tables. Genes are given as human symbols even where the study used another organism, and not in the table's order.

Genes (14): MMP21 OAT ACADSB NKX6-2 FGFR2 WDR11 TUBGCP2 UROS ARMS2 SYCE1 ECHS1 HTRA1 IKZF5 EBF3
Column: 13039_2021_Article_554.nxml--Genes
Caption: We found that terminal 10q**2**  Genes in the region of 10q26.12qter and the associated diseasesSYCE1ECHS1TUBGCP2NKX6-2EBF3UROSMMP21OATACADSBIKZF5HTRA1ARMS2FGFR2WDR11

Paper: PMC8278754
